Paper: PMC12417478
Source: Rummagene, which extracts columns of genes from supplementary tables. Genes are given as human symbols even where the study used another organism, and not in the table's order.

Column: Table2.xlsx-Supplemental_Table_2A-Unnamed_1; Table2.xlsx-Supplemental_Table_2B-Unnamed_1
Genes (8): ACACB, FOXN4, KCTD10, MMAB, MVK, MYO1H, UBE3B, UNG
